Paper: PMC10111797
Gene lists read by software from the paper's tables and supplementary files (Rummagene). Names were converted to human gene symbols, whatever the organism studied; row order is not kept.

Column: supp_mcs.a006260_Supplemental_Table_1.docx-0-Gene_Name
Caption: Supplemental Material
Genes (28): ALPL ANO5 B3GAT3 BMP1 COL1A1 COL1A2 CREB3L1 CRTAP FKBP10 IFITM5 KDELR2 LRP5 MBTPS2 MESD P3H1 P4HB PLOD2 PLS3 PPIB SEC24D SERPINF1 SERPINH1 SP7 SPARC TAPT1 TENT5A TMEM38B WNT1
